Paper: PMC5812923
Source: Rummagene, which extracts columns of genes from supplementary tables. Genes are given as human symbols even where the study used another organism, and not in the table's order.

Column: mmc4.xlsx-Sheet1-Gene
Caption: as any known roles associated with ear phenotypes in human disorders or mouse models. **Table S6**  Table S6. Gene-Level Annotations for the 49 Significant Loci
Genes (230): MIPOL1, ARHGAP44, CD200, TWIST1, BCL10, HS3ST3A1, HOXD8, HOXD9, GREM1, SEMA3E, HDAC9, SHTN1, EPM2A, RANBP2, INAVA, SLC27A2, SLC18A2, FIP1L1, USP24, TAGLN3, PLCXD2, RSRC1, PCLO, ATP8B4, SHPRH, ITGA8, TBX15, LIMS1, PDGFRA, FOXL2, GOLGA8T, GORAB, SH2B2, NKX2-1, PHLDA3, HSD3B2, TAF4B, NKX2-8, PARD3, AQP4, FAM171A1, SDHAF3, EDA, HOXD11, GCSAM, CCDC138, BOD1L2, ERFE, IFT54, TWIST2, DDX59, MCOLN2, ELAC2, FECH, SP5, GOLGA8H, ZBED2, KIAA1217, DTWD1, LAD1, KIF14, PDZD8, LRRC66, DLX5, ABHD10, CCN1, SYDE2, CPVL, VAX1, GORASP2, ROBO1, PRRX1, TLK1, KIT, FERD3L, GOLGA8O, NMBR, DCUN1D4, HOXD4, ABITRAM, SCFD2, NMNAT3, ZNHIT6, BMP5, FMN1, CHST9, JARID2, GSX2, GOLGA8K, FAM227B, GOLGA8N, MTX2, CREB5, ARHGAP11A, DNAI3, TRIL, SULT1C2, ONECUT2, MLF1, RTN4IP1, SLC9C1, GABPB1, MCOLN3, ATG5, ILKAP, PER2, MRPL32, ERC2, EVX2, LRBA, VTA1, DCLK2, ST8SIA3, COL21A1, HAO2, ELP1, PAX9, PJA1, FBXO30, COPB2, HOXD1, MAB21L2, SCG5, ADGRG6, CD96, ACTL7A, HES6, IGFN1, NARS1, GLI3, MBIP, PRDM1, MYO3B, SHOX2, KCNK18, C1orf52, NEDD4L, USP46, SPATA18, KCTD1, NCKAP5, RBP1, FGF7, TMPRSS7, LPAR3, MINDY3, QRSL1, WARS2, HOXD3, AIG1, DDAH1, ADAMTS9, CSRP1, CHN2, ASB1, PRR23C, LNPK, DLX6, RBP2, USP8, TMEM9, SALL4, HECW1, SGCB, HDC, CYCS, ERICH2, SEM1, MYL10, PRR23B, CTNNAL1, EDAR, LNX1, EMX2, TNNI1, DST, ATP8B1, MRPS22, CAMSAP2, GPR25, SPMIP4, ASCL5, FMO3, RARRES1, GAD1, TMEM245, ARHGAP21, ATP9A, PKP1, TNNT2, FLRT2, HOXD10, ZEB2, NPVF, CACNA1S, HOXD13, AWAT2, C3orf52, LXN, HDAC4, NFATC2, PHLDB2, MAGI1, FMO1, COL24A1, RYR3, KLHL30, PSMA2, ACTL7B, COL26A1, HOXD12, NALF2, ARHGAP11B, MROH9, CUX1, C7orf25, WNT5A, SLC25A21, CHIC2, OTUD6A, SH3RF3, KIF21B, CACNA2D3, SULT1C4, GCC2, HIVEP2, IFT22, GFM1, PRR23A, FOXL2NB
